Paper: PMC5426002
Source: Rummagene, which extracts columns of genes from supplementary tables. Genes are given as human symbols even where the study used another organism, and not in the table's order.

Column: 12967_2017_Article_1201.nxml--Differential_expression
Caption: Of the 176 DEGs, 137 were upregulated and 37 were downregulated (Fig. **2**)  Differentially expressed immune genes, their annotated proteins, and their annotated biological processes based on gene ontologies in CFS patients as compared to healthy controls, adjusted for age and gender differences across groups and sorted according to foldchangeCD79AENSG00000159958ENSG00000122025ENSG00000164330ENSG00000160683ENSG00000137265ENSG00000064393ENSG00000169100ENSG00000167658ENSG00000073849OGTENSG00000197548ENSG00000043462ENSG00000132334ENSG00000163932ENSG00000215788ENSG00000101916ENSG00000111801ENSG00000143546ENSG00000160796ENSG00000163565ENSG00000109743ENSG00000160593ENSG00000121060ENSG00000166801ENSG00000137752ENSG00000129465ENSG00000110852ENSG00000136689ENSG00000213928ENSG00000129467ENSG00000188313ENSG00000123360ENSG00000128383
Genes (32): ADCY4, APOBEC3A, ATG7, BST1, BTN3A3, CASP1, CLEC2B, CXCR5, EBF1, EEF2, FAM111A, FLT3, HIPK2, IFI16, IL1RN, IRF4, IRF9, JAML, LCP2, NBEAL2, PDE1B, PLSCR1, PRKCD, PTPRE, RIPK3, S100A8, SLC25A6, ST6GAL1, TLR8, TNFRSF13C, TNFRSF25, TRIM25

Column: 12967_2017_Article_1201.nxml--Gene_name
Genes (34): ADCY4, APOBEC3A, ATG7, BST1, BTN3A3, CASP1, CD79A, CLEC2B, CXCR5, EBF1, EEF2, FAM111A, FLT3, HIPK2, IFI16, IL1RN, IRF4, IRF9, JAML, LCP2, NBEAL2, OGT, PDE1B, PLSCR1, PRKCD, PTPRE, RIPK3, S100A8, SLC25A6, ST6GAL1, TLR8, TNFRSF13C, TNFRSF25, TRIM25

Column: 12967_2017_1201_MOESM4_ESM.xlsx-Supplementary_Table_S4-Unnamed_3
Caption: mechanistic network enrichment of the upstream transcriptional regulators identified three top genes (Additional file **4**)  Additional file 4: Table S4. Upstream transcriptional regulators for the observed dataset based on ingenuity pathway analyses (IPA) mechanistic network enrichment
Genes (19): ACAA1, ACSL1, ARHGAP15, ATG7, BCL2A1, BCL7A, CASP1, CASP4, CCNH, CCNL1, CD79A, EBF1, HNRNPH1, IL1RN, IRF4, IRF9, NAMPT, PLSCR1, TIA1

Column: 12967_2017_1201_MOESM4_ESM.xlsx-Supplementary_Table_S4-Unnamed_4
Genes (24): ACSL1, ANKZF1, BCL2A1, BCL7A, CARD6, CASP1, CASP4, CD79A, CSNK1A1, CXCR5, DDX5, DDX60L, DECR1, DMTF1, EBF1, FLT3, HIPK2, IFI16, IRF4, NFKBIZ, PLSCR1, S100A8, SP110, SRSF2

Column: 12967_2017_1201_MOESM4_ESM.xlsx-Supplementary_Table_S4-Unnamed_5
Genes (23): ATG3, CASP1, CD79A, CLK1, CXCR5, DDX5, EBF1, EEF2, FLT3, GCA, GLRX, HIPK2, IFI16, IL1RN, IRF4, IRF9, PDE1B, PYGL, RBM39, SLC22A15, SP110, SRSF7, TNFRSF13C

Column: 12967_2017_1201_MOESM4_ESM.xlsx-Supplementary_Table_S4-Unnamed_6
Genes (20): BST1, CASP4, CXCR5, DECR1, EBF1, EEF2, GLRX, HK3, IFI16, IL1RN, IRF4, IRF9, LBH, MCTP1, NAMPT, PLSCR1, PRKCD, SF3B1, ST6GAL1, TNFRSF13C

Column: 12967_2017_1201_MOESM4_ESM.xlsx-Supplementary_Table_S4-Unnamed_7
Genes (19): CCNH, CCNL1, DYSF, EEF2, GNG7, HK3, IL1RN, IRF4, IRF9, LCP2, NFKBIZ, PLSCR1, PTPRE, S100A8, SECISBP2L, SP110, SYPL1, TNFRSF25, VTI1A

Column: 12967_2017_1201_MOESM4_ESM.xlsx-Supplementary_Table_S4-Unnamed_8
Genes (16): CDK5RAP3, EBF1, GLRX, HNRNPH1, IFI16, IRF4, IRF9, LILRB2, NFKBIZ, PTPRE, S100A8, SNRNP70, SYPL1, TLR8, UHRF2, WSB1

Column: 12967_2017_1201_MOESM4_ESM.xlsx-Supplementary_Table_S4-Unnamed_9
Genes (10): EWSR1, IFI16, IRF9, MICU1, NAMPT, PLSCR1, PRKCD, SP110, SRSF2, TLR8

Column: 12967_2017_1201_MOESM4_ESM.xlsx-Supplementary_Table_S4-Unnamed_10
Genes (7): IRF9, MCTP2, MICU1, NFKBIZ, PDE1B, ST6GAL1, TLR8

Column: 12967_2017_1201_MOESM4_ESM.xlsx-Supplementary_Table_S4-Unnamed_12
Genes (5): PLSCR1, PTPRE, RABGGTA, RPL27, SP110

Column: 12967_2017_1201_MOESM1_ESM.xlsx-Supplementary_Table_S1-Supplementary_Table_S1_Primer_names_and_sequences_used_in_the_RT-qPCR_analyses
Caption: gene were designed as to establish RT-qPCR conditions for each DEG individually (Additional file **1**)  Additional file 1: Table S1. Primer names and sequences for the RT-qPCR experiments
Genes (11): APOBEC3A, BCL7A, CASP1, CD79A, FLT3, GLRX, HK3, IFI16, IL1RN, NAMPT, PLSCR1

Column: 12967_2017_1201_MOESM3_ESM.xlsx-Supplementary_Table_S3-Unnamed_1
Caption: differentially expressed between CFS patients and healthy controls (adjusted p < 0.10) (Additional file **3**)  Additional file 3: Table S3. Differentially expressed genes and their annotated proteins or gene products in CFS patients as compared to healthy controls, adjusted for age and gender differences across groups and sorted according to foldchange
Genes (156): ACAA1, ACSL1, ADCY4, ANKRD10, ANKZF1, AP5B1, APOBEC3A, ARHGAP15, ARID5B, ARRDC1, ATG3, ATG7, BCAS4, BCL2A1, BCL7A, BIN2, BST1, BTN3A3, C12orf42, CARD6, CARS2, CASP1, CASP4, CCNH, CCNL1, CD79A, CDK5RAP3, CEACAM3, CLEC2B, CLK1, CLK4, CREBZF, CXCR5, CXXC5, D2HGDH, DAZAP1, DDX17, DDX5, DDX60L, DECR1, DMTF1, DYSF, EBF1, EBLN2, EEF2, EIF2S3, EWSR1, FAABTP, FAM111A, FAM13A, FAR1, FBXL5, FBXO38, FLT3, FMNL3, GABBR1, GALNS, GCA, GLRX, GNG7, HIPK2, HK3, HNRNPH1, IFI16, IL1RN, IRF4, IRF9, JAML, KCNJ15, LBH, LCP2, LILRA6, LILRB2, LPAR5, MACROD2, MCTP1, MCTP2, MIA2, MICU1, MLKL, MUS81, NAMPT, NARF, NBEAL2, NFKBIZ, NKTR, NPDC1, NTNG2, NXF1, OGT, PABPC1L, PARVG, PCF11, PDE1B, PGS1, PHYKPL, PLSCR1, PNISR, POLR1E, PRDX5, PRKCD, PRPF38B, PSMD6, PTPRE, PYGL, RABGGTA, RBM39, RIC3, RIPK3, ROPN1L, RPL27, RPS8, RSRP1, S100A8, SCAPER, SECISBP2L, SF3B1, SFSWAP, SLC22A15, SLC25A6, SLC38A1, SLC9A7, SNRNP70, SNX13, SP110, SRSF2, SRSF5, SRSF7, ST3GAL4, ST6GAL1, SYPL1, THAP11, TIA1, TLR8, TMEM144, TMEM209, TMEM260, TMEM272, TNFRSF13C, TNFRSF25, TRA2A, TRIM25, TRIM41, TRPM6, TSPAN3, TTC14, UHRF2, VTI1A, WDR82, WSB1, ZFC3H1, ZNF207, ZNF460, ZNF586, ZNF790, ZNG1A
